Paper: PMC8580094
Source: Rummagene, which extracts columns of genes from supplementary tables. Genes are given as human symbols even where the study used another organism, and not in the table's order.

Column: MGG3-9-e1809-s001.xlsx-TS6_DiffPeaks-Supp_Table_S6_List_of_all_differentially_expressed_peaks_between_KAT6B_mutants_Mut_1_and_Mut_2_and_HEKwtCas9_C1_and_C2_identified_by_ATACseq
Caption: counselors with a targeted questionnaire designed to identify a spectrum of clinical features (Table **S1**)  Table S1‐S8  Click here for additional data file
Genes (9): LRMDA TBCD ATP6AP2 IGF1R ECT2L RNF217 ARMC2 TMEM132B MAPK4

Column: MGG3-9-e1809-s001.xlsx-TS8_SigDEGs_KAT6B_All-Unnamed_1
Caption: counselors with a targeted questionnaire designed to identify a spectrum of clinical features (Table **S1**)  Table S1‐S8  Click here for additional data file
Genes (906): COPS2 EIF2S2 CLASP1 TARS1 TMEM267 PHF10 PLS1 POLB SYNM HAX1 SLC30A7 CDK19 DNAJC25 SHISA2 AMBN SCNN1D GPT2 MDGA1 RBM18 ZDHHC23 THBS2 HCFC1R1 ZBTB6 SYTL5 IRAK1 CCKBR PPFIA4 TAF4B GLA PLXNA4 RBP1 RBBP7 STRBP CARMIL1 PEX6 LRATD2 TMED3 TIMELESS SEMA4F FBXO28 IDH3A TIMM44 PRXL2B FTSJ1 GDF7 ZNF513 HCN3 MTHFD2L GNB4 ZFAND2A SLC30A5 DCT CKAP4 CHST2 CAPZA2 PACRGL RPS27L PTTG1 CEBPB ZMPSTE24 HOMER1 NAALAD2 H1-3 CDK1 MAPK4 BUD31 DNAJC12 PLEKHG1 RNF14 HLA-DPB1 SARM1 EPHA2 PLEKHG4 ATP10D DTNB NES BRME1 NOC3L CEP128 HEBP1 RBBP4 DNAJC10 ATR PPA2 PTPN9 ACSS1 PIEZO2 CNOT12 NHERF2 APTX RNF141 NHSL2 SPIRE2 ANXA1 FAS SSR4 MEGF6 MTMR1 LARP1B GCLM RLIM RNF122 SLF1 LONRF3 GIPC3 MERTK PAPOLG MARVELD1 WDR54 KAT6B PSAT1 STOM RGS5 EXOSC1 NUDT12 TP73 NQO1 AHR SLC75A1 ACACA GFRA2 TMEM165 SLC25A46 DBF4 DRG1 UHMK1 IGFBP5 PPOX PTPN18 OARD1 CCDC170 FAM199X DOLK TXNRD1 KIF13A NKRF GSTA1 GHITM MEF2C CXorf38 MYDGF DUS4L HSPA9 CEP55 GNPAT NOAZFP PDE4B RNF208 CEL UBE2W SLC29A4 AGO1 RAP1GDS1 HLTF TXNIP SSBP1 ARFIP1 TMEM168 SENP5 RIDA LZTS1 ARSD ZC3H6 SYNE1 SLC13A4 SLC2A3 CDKN3 ERMP1 MORF4L2 PCGF5 LAMTOR3 CDK7 CTSC PHF20L1 TBCD GPX1 TYMS ACTR2 SGPP1 URM1 NTN3 CHCHD4 SPIN3 SLC39A8 ZCCHC4 SLC6A8 MRPL50 BCHE EHBP1L1 SNED1 RUVBL2 DNMT3A RPGR EIF2A TMEM106B EIF4E CTH MAPKAPK5 TNFRSF10A SPTLC1 EYA2 TMEM167A ZNF853 INSIG2 USH1G NAAA TNFRSF12A IKBIP SCARA3 SPEN HINT1 SNTB1 SCYL2 PCF11 TSPAN6 ZNF594 NT5C3A STEEP1 B2M HMOX1 TSPYL4 TRIML2 B3GALT9 ETFDH C4orf33 CLPP VASH2 MAGT1 ZBTB12 GNG11 PBX1 MRPS18C RAD51AP1 KALRN GRSF1 HIVEP2 CSNK1A1 DCTD TEX30 ESRRA FBN3 SKP2 FADS2 CACFD1 DTNBP1 TDRD6 THAP6 C2orf92 GRIN1 PRDX3 RFK CDS2 ASAH2B SLC9B2 LRRC20 FBXO41 KIF3C FAM171A2 TMTC3 SYNE2 HNRNPA3 EMB TMX3 ISCU C1orf52 PTK7 DNAJC4 ISCA1 SLC1A5 ULBP1 RHOBTB3 SARS1 CUL7 NAMPT PAQR6 ANKRD36 GABBR1 CHPT1 RHPN2 PDP1 RABGGTB TTC31 TMEM72 MAOA RWDD4 AMMECR1 HNRNPA2B1 CHMP5 TM7SF2 SELENOT TMEM144 REXO2 DUSP12 INPP4B XPOT POC5 NEIL3 RNF128 JADE1 SEC31A ZNF718 MPHOSPH9 PCBP1 UBE2V2 SLC3A2 INHBB GSKIP STK26 PLSCR1 SYNRG ATXN1 GCNT1 AIMP1 SRA1 IARS1 FKBP9 KCNJ11 UBE3A ABHD8 TAC1 SPRED1 BSN ASAH1 AMOTL2 SLC30A1 COG2 BLOC1S6 HSPA5 ZNF512 SEPHS2 PRDX1 NCAPG TIPIN XK SLC7A5 PMVK FN1 MAGEB6 TMED10 GTF2E2 PKIA PPID SDHB ADD2 ZNF292 CLU SPCS3 PARD6A PIGK RNF144A PDS5B TVP23B ANO8 SMAD9 AASS EMC1 MAPK13 SMARCA2 NASP PRDM16 KLF15 ADCY5 SLC38A1 ATG4A ADGRG6 ZNF639 SOX4 LAMP2 SEMA4C ARMC1 DMKN PRKCE MAP4K4 NIPA2 VDAC1 MAD2L1 GSTCD WNT2B RHEB CTSL UHRF1 VMA21 NRM KCNC1 SLC7A2 CUTC JDP2 MATN2 FRG1 TIPRL KCNAB2 ZNF704 TMEM230 PNRC1 ANXA2 RAD17 SMAD5 BTG2 CARNMT1 CEP162 SQSTM1 CROCC IFITM2 EIF5B PAQR3 ISYNA1 LRRTM4 PBK ERI1 PDZD11 IL6ST LSM6 FZD3 HMGXB3 FAM184A KLF11 HBEGF SARAF ZNF76 RBM41 DEPDC1 OLFML3 IL17RE ZNF664 FUS RAB3IP CDC34 CHP1 HLA-DPA1 ATP6AP2 MMP16 NUMA1 UBE2D2 PIGX HES5 ACTR6 MRPL42 UTRN ETFA PRPS1 GPC3 GALNT13 ACSL4 COL5A1 IL13RA1 CEP20 GARS1 KCTD12 MID1IP1 PDK1 SERP1 AAK1 USO1 RBMX2 PPP1R21 IRS2 AZIN1 SLC7A11 IGFBP4 UTP23 NARS1 AGPAT4 SERPINB6 PCDHB11 GUSB DAAM2 MPP2 TRMT2B RAB13 RPL28 ZFAND3 LYPLA1 GOLM2 CHCHD7 GOLT1B HACE1 SRFBP1 KANTR CCNB2 ZBED11 SLC30A3 RNF113A EMILIN3 CHMP2B UBE2QL1 DR1 PLEKHG5 CALU MTAP BRSK2 RSL24D1 ZFAND6 CCDC93 ABCE1 FLOT1 LRRC40 MYOF RRAS2 RBM3 KLHL5 HSD17B11 GPLD1 TAFAZZIN SLC30A9 FLNA NT5M C21orf58 DCUN1D5 TWF1 CXXC5 ELMOD2 ANXA5 PCYOX1 EIF2AK3 CEP250 JPH3 AK6 TFCP2 CANX LIMD2 HAUS6 RAB28 TMX2 CTNNAL1 TMEM38B DAZAP1 ITGB3BP PTDSS1 HSD17B12 VARS2 PIP4P2 PCK1 BCL11A MARS1 GRB14 PRKN GYG2 CCN2 LSS ELL2 NPEPL1 REL COMMD8 STOML2 PDHX SWI5 HIPK3 POU3F2 BCAT1 DIAPH2 ZDHHC2 ADAM9 CA5B SLIRP TMEM243 BMP2 KCNJ4 ABCB1 ME2 SCOC HSPA4L RTL6 PFDN4 SFXN1 WWC2 MUC19 LACTB AJUBA CCDC181 CREM ATP11C SPAG1 POLR3G TMEM263 HIRIP3 ISCA2 CHPF2 ARMCX5 P4HA1 NR3C1 BRD10 MYO5C PHLDB1 CXCL12 TMEM184C ZFAND1 SDHAF3 ID3 ANXA3 MTHFD2 CISD2 CCDC88A EMD ETV4 POLR1E EXOC6B PVR ATF1 CASP8AP2 PABIR2 VWA1 CCNB1 WDR77 RNPEPL1 ETV1 MGAT5B MTDH TRMT10A ALG2 ARSJ CHML DIMT1 LARS1 MFSD2A RARB AGTPBP1 NDUFC1 THOC5 IER5L PAPSS2 OLFM1 SMOC1 DHRS2 CLCF1 FZD7 ZNF514 TTLL1 PES1 FTL SERPINI1 XIAP FIG4 USP38 AHI1 KDM3A CABLES1 PELO ACTR1B ZCCHC10 ZCCHC12 GCC2 PSPH TRIB2 ZNF28 LMBRD1 PCGF6 USP46 RAB3GAP1 ARHGAP32 FNDC10 SCLT1 ENOX2 LOXL1 SLC6A15 ID4 CHD3 TRIM65 AEN DDX17 RLIG1 UNC5B FGFR1OP2 TAF9B SLC4A7 OSTC PDLIM5 CRLF1 SLC25A5 NDUFAF2 PRKCI ADH5 COL4A2 LRPAP1 DDR1 STMND1 YIPF6 LTBP3 MSL1 UCHL1 SEMA3E SEMA3B COA6 CEP68 RITA1 C12orf75 CENPE NFYA COX7C DDAH2 PARL SNRNP200 AGPAT5 SLC27A2 UBR1 SPANXN3 PLA2G4A RGS4 NCOA1 OPA1 FOXO3 JUN GPX8 AP3S1 COX7B EIF4EBP1 LAPTM4A RSPH3 SLC1A3 MIMS2 ASAP2 UBE2S TNS2 MRPS27 STAG2 SDC1 AFF3 C1GALT1C1 EPHA10 UBE2A CA2 SGMS1 TRAPPC6A CYCS CYC1 YPEL5 RGL2 PUM2 ZCCHC9 ID1 DDB2 NOG ZSCAN9 UGT8 TNS1 SLCO3A1 NEK7 SASH1 FAM120AOS PRPF38A ENC1 TMEM120B ARMH4 DYNLT3 CD55 ANKRD36C PBX2 JPT1 TMEM33 SDAD1 DBT MZT1 CMPK1 SLC2A12 PDLIM3 PPM1K DHRS7 HS6ST2 VBP1 TENM1 NEFL TMEM178A PAIP2B IMPA1 TMEM126B TCEA1 H4C16 TXNL1 AJM1 MAP7D3 TMEM185B DPYSL2 ZNF280C RAB31 SLC39A14 PANK3 FGFR3 ATP6V0A2 EMP1 RPL22L1 LGR5 SELENOW STS SLIT3 F2RL1 OXSM APEX2 DNAJA3 FN3KRP TMX1 POP1 AOPEP CYSTM1 IFT122 MAOB PDCD2L PCDH7 ZNF146 SULT1C2 JUND ZBTB22 CDKN1A UBE3C CAV2 CARS1 TEAD3 FAM204A MYO6 GPN3 SNRPD3 MPZL3 FAM3A PCNP SRP14 CCNH ANKRD1 PSD4 ETV5 EMILIN2 SGSM2 FHL1 TRIM15 EPB41L2 CACNA1G RAP2C PIM2 CYP27C1 PNISR LIN54 DUSP4 MCTS1 COTL1 SMIM15 EFNA2 KLHL22 STX2 MTX3 OSGIN2 PWWP3B ANK1 IFRD1 FBXO45 TMED5 MCM6 PGRMC1 POU3F3 TOMM5 FBLN1 DNPH1 ELOC SPRY4 MAP9 NCKAP5 PRRC1 CGNL1 TMEM192 NUDCD2 DST SGPL1 HSPB8 NDUFS1 TSLIG1 RHBDL3 NDUFB9 MAN2A1 UNC5A SPMIP5 SLC25A14 MDFIC PGD MAP2K2 NUF2 TSEN15 MATCAP1 CDC42EP1 ARL5A SLC35F2 FAM228B LIG1 LRRC8D PLCG1 FNDC4 NPM1 ARL6 CCHCR1 TMEM132B PUDP LONRF2 FAM177A1 HNRNPUL2 GPR153 FAM161A FAM174A UBE2M ERO1A G0S2 CKS2 SCUBE3 GPAT3 AURKA ANKRD6 ZNF121 MTA3 RDH10 OBSCN FAM120B AP1AR

Column: MGG3-9-e1809-s001.xlsx-TS8_SigDEGs_KAT6B_All-Unnamed_8
Caption: counselors with a targeted questionnaire designed to identify a spectrum of clinical features (Table **S1**)  Table S1‐S8  Click here for additional data file
Genes (903): FAM120B GCC2 STMND1 UTRN PARD6A TMX3 FBN3 CALU ZNF512 COPS2 LACTB EMB LZTS1 DDB2 IFITM2 LARS1 MID1IP1 PCK1 SARM1 DCTD TMEM33 CDC42EP1 AK6 TMX2 ITGB3BP ANXA5 SYNE1 ARMH4 ZNF718 PIGX LRRC40 ANK1 POC5 CCN2 SARAF SPEN SLC4A7 THAP6 CARS1 FAS ZNF280C RBM18 FAM204A MPHOSPH9 ZCCHC4 ACTR1B SMOC1 ARSD VMA21 IGFBP4 PCDHB11 PHF20L1 MYDGF ATXN1 PLCG1 DNAJC12 RAB3IP GHITM FAM161A AP1AR FBLN1 XPOT LMBRD1 SELENOW UBE2A CDS2 NUDT12 KALRN PCNP STRBP ZNF146 RNF141 NIPA2 CMPK1 LRRC20 ANKRD1 POU3F2 ACACA SGSM2 THOC5 USP46 AMOTL2 MAP9 PRKCE DCUN1D5 CCDC93 URM1 HLA-DPB1 CAPZA2 COL4A2 XK PIGK PVR SEC31A KCNC1 ZBED11 ANKRD6 STX2 ANKRD36 SKP2 ELMOD2 PLEKHG4 SSBP1 FHL1 TMEM106B FN1 TIMELESS BRSK2 C21orf58 PTTG1 POLR1E ANXA2 ADGRG6 SPCS3 CA5B RHPN2 UCHL1 PDHX SLC35F2 CCKBR DHRS2 FADS2 DBT FAM184A FAM228B PES1 B2M ERMP1 ZCCHC10 NCOA1 MTA3 DUSP12 FAM177A1 STOML2 AAK1 EHBP1L1 PIEZO2 NOC3L IMPA1 LTBP3 SPANXN3 RSPH3 PHF10 ZBTB12 ETFA NKRF TEX30 BUD31 RAB28 CKAP4 SCUBE3 GPC3 SASH1 SNRNP200 ATF1 SFXN1 DMKN MDFIC HNRNPUL2 PUM2 AHR TMEM178A IGFBP5 KANTR ARMC1 COMMD8 RGL2 UNC5A RUVBL2 CUL7 ZNF853 CXorf38 SULT1C2 RHEB WNT2B SPMIP5 CDC34 ACTR2 CHST2 PHLDB1 DYNLT3 TMEM167A MAD2L1 MCTS1 DAAM2 ANXA3 OSTC SLC30A7 RABGGTB ZBTB6 MAN2A1 RTL6 MYO5C GALNT13 SDC1 NEIL3 EIF5B SSR4 NDUFS1 SLC38A1 IDH3A HSD17B12 ERI1 DR1 VBP1 MGAT5B TTLL1 SLC25A14 MFSD2A FGFR1OP2 ZC3H6 INPP4B PSAT1 CLCF1 SLC7A11 PCYOX1 TYMS HAUS6 PACRGL TMEM165 SEMA4C KDM3A CACNA1G AZIN1 FIG4 H4C16 ADD2 BCHE MTAP RARB CHCHD4 AURKA CEP128 RHOBTB3 CYCS GPR153 PRRC1 ATP11C SEPHS2 NPM1 HBEGF CNOT12 REL NES PUDP SERPINB6 PTPN18 ARMCX5 BRME1 NQO1 FN3KRP ZFAND2A ENOX2 IFT122 SRA1 PCGF6 HES5 CCHCR1 PPA2 EPHA10 VASH2 TRMT2B LIMD2 RBMX2 PPOX PTDSS1 AFF3 SLC3A2 IL17RE DNAJA3 PLSCR1 EMC1 LIN54 JADE1 PANK3 CDK7 GPN3 RNF144A DNMT3A TRIML2 SYTL5 ERO1A STAG2 SLC25A46 UTP23 DEPDC1 TSPYL4 ZSCAN9 ATG4A IL6ST ANXA1 ANKRD36C DST RSL24D1 SEMA3E DNAJC4 MRPS18C EMILIN3 MAPK4 TMEM38B RFK ME2 REXO2 SELENOT RPL22L1 TMEM263 CDK1 UHMK1 ARHGAP32 C2orf92 HSPB8 MPP2 AHI1 SPRY4 SCYL2 SMAD5 C12orf75 MRPL50 SLF1 VDAC1 NDUFB9 CTNNAL1 TIMM44 ZNF664 PPFIA4 UBE2S DDX17 ASAP2 SQSTM1 HMGXB3 COX7B EMD NOAZFP ABHD8 MAP7D3 ZNF121 COX7C DUS4L PCBP1 CASP8AP2 ZCCHC9 SLC39A8 ABCB1 FBXO28 CEP68 KLF15 NT5C3A LONRF3 DNAJC25 JPH3 ANO8 AGTPBP1 ISCU STS UBR1 SCOC SDHB PRDM16 MAOB OSGIN2 IRS2 IER5L MTMR1 ZFAND6 TMEM126B GNPAT SLC7A5 GPX1 CTH NARS1 C1GALT1C1 ZNF513 TARS1 CCDC181 RGS5 PDS5B GRIN1 UBE2D2 POP1 LSM6 SCNN1D NOG CDKN1A ULBP1 PTPN9 LIG1 HIPK3 AGO1 MEF2C IFRD1 NHERF2 NPEPL1 SLC29A4 ADAM9 MTX3 CEP162 SYNM RNF113A PLA2G4A SLC25A5 ZFAND1 GRSF1 NEFL HSPA4L DOLK ETV1 ETFDH EPB41L2 SDAD1 RLIG1 AJM1 TSPAN6 KCNAB2 H3Y1 CHMP5 ZNF639 EXOC6B ISYNA1 MAP2K2 MERTK NAALAD2 ABCE1 SLC9B2 PFDN4 DIMT1 OARD1 CLASP1 COA6 MTHFD2L KIF3C ELOC FAM3A SNTB1 ZNF292 EXOSC1 PIP4P2 PSD4 PDE4B MYOF CRLF1 NAMPT PELO AGPAT4 CREM ZMPSTE24 HLA-DPA1 PBK PABIR2 NRM FRG1 PPM1K TMEM120B MAPKAPK5 CA2 RBBP4 TP73 SGMS1 DDAH2 MAGT1 CKS2 SNRPD3 MAPK13 PLXNA4 UBE2M VWA1 SWI5 IARS1 ISCA1 HIRIP3 TBCD CENPE BLOC1S6 RBM41 SMAD9 PDCD2L OPA1 PRKCI MPZL3 XIAP PDLIM3 SERP1 SLC1A3 RPS27L SLC7A2 MAGEB6 GOLT1B PLEKHG1 SLC2A12 CCDC88A TXNL1 CHPF2 SEMA4F DHRS7 APTX FBXO41 RIDA MRPL42 PCF11 SMIM15 CYSTM1 EIF2A SLC30A5 RAP2C TRAPPC6A POLR3G ID1 CYC1 ATR EIF4EBP1 RNF208 SLC2A3 RGS4 ZDHHC23 WWC2 COL5A1 FTL ETV4 RNPEPL1 MYO6 APEX2 ARSJ PPP1R21 DPYSL2 YIPF6 EYA2 ADCY5 ZNF594 CACFD1 UBE3A RBP1 DAZAP1 FBXO45 RBM3 P4HA1 SLC30A3 MMP16 RHBDL3 TWF1 AMBN YPEL5 DTNBP1 FNDC10 HMOX1 SPIN3 RITA1 MTHFD2 CD55 WDR77 CARNMT1 KCNJ4 SHISA2 NUF2 NCKAP5 TRIB2 ELL2 PTK7 CTSC NCAPG POLB STK26 PAIP2B CHCHD7 PCDH7 ZNF28 INSIG2 PRKN LAPTM4A ZNF514 COG2 SLCO3A1 AEN DDR1 MATN2 LAMP2 RNF122 CCNB1 PAQR6 MARVELD1 HCN3 ESRRA NASP ARL5A STEEP1 EFNA2 PRPF38A GSKIP HACE1 CABLES1 HS6ST2 SLC27A2 F2RL1 TNFRSF10A EMILIN2 CSNK1A1 CROCC GABBR1 RAD51AP1 RAB13 UBE2QL1 MUC19 FLOT1 TMEM192 PRPS1 TNS1 GTF2E2 PRDX1 TMEM230 SLC75A1 ZBTB22 TNS2 ISCA2 TMED5 OXSM PNRC1 CISD2 NR3C1 LRRC8D GSTA1 BSN KCTD12 JUN GCLM MORF4L2 SLC13A4 TNFRSF12A CEBPB TAC1 PBX2 ZNF704 OBSCN ID4 THBS2 AP3S1 SNED1 KIF13A STOM GIPC3 ATP6V0A2 CEL TRIM15 DIAPH2 UBE2V2 USH1G SRFBP1 FTSJ1 TFCP2 MSL1 SEMA3B CXXC5 TMEM72 UBE2W PAPSS2 TRMT10A RPL28 TM7SF2 ZFAND3 LONRF2 GFRA2 RNF14 NHSL2 UNC5B NDUFC1 SERPINI1 CHP1 SPTLC1 CXCL12 PDZD11 PSPH C1orf52 ENC1 PDK1 GYG2 GPT2 TEAD3 CLPP SLC30A1 CARMIL1 RAB31 CDKN3 RBBP7 KLHL22 RAD17 USO1 KAT6B PEX6 CAV2 TSLIG1 UBE3C ARFIP1 PIM2 CLU CHML AASS CEP20 SLC30A9 IRAK1 ID3 RPGR INHBB AOPEP TMEM132B NT5M GPAT3 MATCAP1 LSS SGPL1 HOMER1 CANX DNAJC10 DBF4 CHD3 CDK19 EIF2S2 AIMP1 AGPAT5 UGT8 FLNA TMEM243 TMTC3 TMEM267 RAP1GDS1 OLFM1 SLC39A14 SPIRE2 RLIM BCL11A PCGF5 TAF4B MAP4K4 VARS2 FAM174A DNPH1 TDRD6 PDLIM5 MZT1 AJUBA UHRF1 TTC31 HINT1 RNF128 HNRNPA2B1 FGFR3 GRB14 GPX8 EIF2AK3 NEK7 TMEM184C GNB4 JUND HSPA5 SYNRG PPID RWDD4 ZDHHC2 H1-3 DRG1 FKBP9 PWWP3B SPAG1 DUSP4 GDF7 ZNF76 AMMECR1 CCNB2 CHMP2B B3GALT9 EMP1 DTNB TAF9B ADH5 MAOA TXNRD1 SOX4 LOXL1 JDP2 TIPRL G0S2 TSEN15 RDH10 PAQR3 CTSL ATP6AP2 NUMA1 TIPIN PRXL2B PMVK OLFML3 KLHL5 TMEM185B ZCCHC12 ACTR6 WDR54 TCEA1 FOXO3 PKIA TENM1 DCT BCAT1 ALG2 NDUFAF2 FZD3 EIF4E LGR5 GNG11 TRIM65 TMED3 NFYA CUTC ASAH2B SCARA3 HCFC1R1 SRP14 KLF11 LRATD2 GLA HNRNPA3 CHPT1 TMEM168 SGPP1 GPLD1 COTL1 GCNT1 POU3F3 SLIRP SMARCA2 RRAS2 MRPS27 CYP27C1 EPHA2 TMEM144 HAX1 HSPA9 TXNIP BRD10 TVP23B ATP10D PLS1 RAB3GAP1 GOLM2 CEP55 MTDH HSD17B11 FAM120AOS CEP250 KCNJ11 SENP5 FZD7 SCLT1 CCNH FAM171A2 HLTF MEGF6 PGRMC1 NUDCD2 LYPLA1 MDGA1 MIMS2 ACSS1 IKBIP CCDC170 HIVEP2 SPRED1 ASAH1 TMX1 ARL6 TMED10 C4orf33 NTN3 ETV5 JPT1 PLEKHG5 USP38 IL13RA1 SLC6A15 BMP2 LRPAP1 GSTCD BTG2 CGNL1 PNISR TOMM5 NAAA PBX1 PARL GUSB SLC1A5 ACSL4 FUS FAM199X FNDC4 LARP1B SLIT3 LRRTM4 SLC6A8 PAPOLG PGD SYNE2 HEBP1 SDHAF3 MCM6 PDP1 LAMTOR3 PRDX3
